Source: Rummagene, which extracts columns of genes from supplementary tables. Genes are given as human symbols even where the study used another organism, and not in the table's order.

Genes (7): B4GALNT2, BAX, BCL2, FSHB, FSHR, LHB, LHCGR
Column: VMS3-6-187.nxml--Gene
Caption: the open reading frames of FSHB, LHB, FSHR, LHCGR, B4GALNT2, BCL2 and BAX were **3**  Sequence variation in Jintang black goats (JTG) and Tibetan goats (TBG)FSHBLHBFSHRLHCGRB4GALNT2BCL2BAX

Paper: PMC7196674
